Paper: PMC6358122
Gene lists read by software from the paper's tables and supplementary files (Rummagene). Names were converted to human gene symbols, whatever the organism studied; row order is not kept.

Column: main.nxml--ID
Caption: and scaling (+1) versus no scaling (−1). The 16 factorial combinations are provided in **Table 1**  The 24 factorial design applied to the XRPD dataset. A value of +1 denotes use of the pre-treatment, and a value of −1 denotes no use. F (derived from MANOVA, Section 2.5) represents division of the inter-group variance by the intra-group variance. nclust is the optimum number of clusters obtained by maximising the partition coefficient in the fuzzy-c-means clustering. ARI is the Adjusted Rand index, computed as a measure of cluster validity (Section 2.5). The ‘F16-rerun’ factor relates to analysis that follows the protocols of F16, but with substitution of two samples (identified as having poor counting statistics) with re-analysed XRPD dataF1F2F3F4F5F6F7F8F9F10F11F12F13F14F15F16F16-rerun
Genes (10): F5, F2, F3, F10, F7, F11, ATP5PF, F12, F8, F9
